Source: Rummagene, which extracts columns of genes from supplementary tables. Genes are given as human symbols even where the study used another organism, and not in the table's order.

Genes (9): LIF IL17A IL15 IL9 CXCL10 IL13 IL10 IL5 IL6
Column: cancers-07-00143-s001.pdf-23-IL-1b
Caption: ANOVAs, Tukey’s or Sidak’s (whether significant or not) are shown for each figure in **Supplemental Data**  Click here for additional data file

Paper: PMC4381255
